Paper: PMC7728257
Source: Rummagene, which extracts columns of genes from supplementary tables. Genes are given as human symbols even where the study used another organism, and not in the table's order.

Column: pone.0243168.s007.xlsx-Sheet1-Unnamed_1
Caption: total of 435 proteins were detected in at least 25% of the plasma samples (**S6 Table**)  Proteins detected in infant plasma, sorted by peptide count.Data from plasma of 8 premature infants.(XLSX)  Click here for additional data file
Genes (366): A1BG A2M ACTB ADAMTS20 ADAMTS9 ADAMTSL4 ADIPOQ AFM AFP AGT AHSG AHSP AK1 AKAP17A ALB ALDOA AMBP ANKS4B ANXA2 APCS APMAP APOA1 APOA2 APOA4 APOB APOC1 APOC2 APOC3 APOD APOE APOH APOL1 APOM ATRN AZGP1 B2M B4GALT5 BCHE BLVRB BPGM BPIFA1 BTD C1QA C1QB C1QC C1R C1RL C1S C2 C3 C4A C4B C4BPA C4BPB C5 C6 C7 C8A C8B C8G C9 CA1 CA2 CALM1 CALML5 CAPNS1 CAPZB CASP14 CAT CCP110 CD109 CD14 CD163 CD44 CD5L CDH1 CDH5 CETP CFB CFD CFH CFHR1 CFHR5 CFI CFL1 CLEC3B CLU COL11A2 COL12A1 COL1A1 COL1A2 COL2A1 COL3A1 COL6A1 COL6A3 COMP CP CPB2 CPN1 CPN2 CRP CRTC3 CST3 CSTA CTSD CTTN CUTC CYP26C1 DCD DEFA1 DENND2C DPEP2 DSG1 DSG4 DSP ECM1 EFCAB7 EFEMP1 EIF3J EIF5A ENPP2 ERC2 EXD3 F10 F12 F13A1 F13B F2 F5 F9 FABP5 FAM216A FAM47C FBLN1 FCGBP FCN3 FETUB FGA FGB FGFBP2 FGG FGL1 FHIT FIS1 FN1 FUCA1 GAPDH GC GP1BA GPLD1 GPX3 GRIK1 GSN GSTP1 H2AC4 H4C1 HABP2 HBA1 HBB HBD HBE1 HBG1 HBG2 HBZ HEPH HGFAC HLA-A HMCN1 HNRNPA1 HP HPR HPS5 HPX HRG HRNR HSPA8 HSPG2 ICAM2 IGF2 IGFALS IGFBP2 IGLL5 IL20 IRF2BP1 ISLR ITIH1 ITIH2 ITIH3 ITIH4 JCHAIN JUP KLKB1 KNG1 KRT1 KRT10 KRT13 KRT14 KRT15 KRT16 KRT17 KRT19 KRT2 KRT3 KRT31 KRT32 KRT33A KRT33B KRT34 KRT35 KRT36 KRT37 KRT38 KRT39 KRT4 KRT40 KRT5 KRT6A KRT6B KRT6C KRT7 KRT72 KRT74 KRT75 KRT76 KRT77 KRT79 KRT8 KRT82 KRT83 KRT84 KRT85 KRT86 KRT9 KRTAP13-2 KRTAP2-3 KRTAP3-1 KRTAP9-2 KRTAP9-3 KRTAP9-6 KRTAP9-8 KRTAP9-9 LAMP2 LBP LCAT LCN1 LCP1 LDHB LGALS3BP LOX LPA LRG1 LRP1 LTBP1 LUM LYZ MAN1A1 MASP1 MASP2 MBL2 MINPP1 MMP2 MST1 MTO1 MYH9 NCAM1 NDUFB7 NIPSNAP2 NPHP3 OGN ORM1 ORM2 PCSK9 PEBP1 PF4 PFN1 PGAM2 PGK1 PGLS PGLYRP2 PI16 PIGR PKP1 PLG PLTP PON1 POSTN PPBP PPIA PRDX1 PRDX2 PRG4 PROCR PROS1 PROZ PRSS1 PSMF1 PTGDS PZP QSOX1 R3HDM2 RAP1B RBP4 RDH14 RGS16 S100A3 S100A6 S100A7 S100A8 S100A9 SAA1 SAA4 SBSN SELENBP1 SELENOP SELL SERPINA1 SERPINA10 SERPINA11 SERPINA3 SERPINA4 SERPINA5 SERPINA6 SERPINA7 SERPINC1 SERPIND1 SERPINF1 SERPINF2 SERPING1 SFTPB SHBG SLC2A1 SLC4A1 SOD1 SPAG17 SPARC SPP2 SPTB STOML2 SUPT6H TF TFRC TGFBI THBS1 THBS4 TLR3 TNC TNXB TPI1 TPM4 TTR TUBB TXN UBB UNC13D VASN VCAM1 VSIG8 VTI1B VTN VWF WDR47 XRCC6 YWHAE ZFR ZG16B ZNF322

Column: pone.0243168.s002.xlsx-Sheet1-Unnamed_1
Caption: the presence of at least 1 unique peptide in at least 1 TA sample (**S1 Table**)  Proteins detected in infant tracheal aspirate, sorted by AI.(XLSX)  Click here for additional data file
Genes (1748): A1BG A2M AARS1 ABCA3 ABI1 ABL1 ABRACL ACAA1 ACADVL ACAN ACAT2 ACE ACLY ACO2 ACP3 ACP5 ACSL1 ACSL6 ACTA1 ACTA2 ACTB ACTBL2 ACTC1 ACTG1 ACTG2 ACTN1 ACTN2 ACTN3 ACTN4 ACTR2 ACTR3 ADGRF5 ADGRG6 ADH5 ADH7 ADIRF ADSL ADSS2 AFM AFP AGER AGR2 AGR3 AGRN AGT AHCY AHNAK AHRR AHSA1 AHSG AHSP AIF1 AK1 AK2 AK7 AKR1A1 AKR1C2 AKR1C3 AKR1D1 AKR7A2 ALAD ALB ALCAM ALDH16A1 ALDH1A1 ALDH2 ALDH3A1 ALDH3B1 ALDH9A1 ALDOA ALDOC ALOX15 ALOX5 ALOX5AP ALPL ALPP ALYREF AMBP AMY1A ANKRD2 ANKRD35 ANP32A ANP32B ANP32E ANPEP ANXA1 ANXA11 ANXA2 ANXA3 ANXA4 ANXA5 ANXA6 ANXA7 AOC1 AP1B1 AP2A1 AP2B1 APBB1IP APCS APEH APEX1 API5 APLP2 APMAP APOA1 APOA2 APOA4 APOB APOBR APOC1 APOC2 APOC3 APOD APOE APOH APOLD1 APP APRT AQP1 AQP4 AQP5 ARAP1 ARCN1 ARF3 ARF4 ARF6 ARG1 ARHGAP1 ARHGAP18 ARHGAP25 ARHGAP4 ARHGDIA ARHGDIB ARHGEF1 ARL1 ARL6IP5 ARL8A ARPC1B ARPC2 ARPC3 ARPC4 ARPC5 ARRB1 ARRB2 ARSA ASAH1 ASL ASPM ATG7 ATIC ATN1 ATOX1 ATP11A ATP1A1 ATP1A2 ATP1B1 ATP1B3 ATP2A2 ATP2B1 ATP5F1A ATP5F1B ATP5F1D ATP5MK ATP5PB ATP6V1A ATP6V1B2 ATP6V1C1 ATP6V1E1 ATP6V1G1 ATP6V1H ATRN AXL AZGP1 AZU1 B2M B3GNT2 B3GNT7 B4GALT1 B4GAT1 BAIAP2 BANF1 BASP1 BCAM BDH2 BID BIN2 BLVRA BLVRB BPGM BPI BPIFA1 BPIFB1 BPIFB2 BSG BST1 BTD BTF3 BTN1A1 C16orf89 C19orf33 C1QB C1QBP C1QC C1R C1RL C1S C1orf116 C1orf87 C2 C3 C4A C4B C4BPA C5 C6 C7 C8A C8B C8G C9 CA1 CA2 CA6 CAB39 CACNA2D2 CACYBP CADM1 CALM1 CALML5 CALR CALU CAMK2D CAMP CAND1 CANT1 CANX CAP1 CAPG CAPN1 CAPN2 CAPNS1 CAPRIN1 CAPS CAPZA1 CAPZA2 CAPZB CARHSP1 CASP14 CAST CAT CAV1 CAVIN1 CAVIN2 CBR1 CBR3 CBX3 CBY2 CCDC126 CCL15 CCL18 CCL2 CCT2 CCT3 CCT4 CCT5 CCT6A CCT7 CCT8 CD109 CD14 CD163 CD177 CD2AP CD36 CD44 CD47 CD55 CD59 CD63 CD81 CD82 CD9 CD93 CDA CDC37 CDC42 CDH1 CDHR3 CDHR4 CEACAM5 CEACAM8 CEL CETN2 CFAP20 CFB CFC1B CFD CFH CFHR1 CFHR2 CFHR5 CFI CFL1 CFP CHAD CHI3L1 CHI3L2 CHIT1 CHMP4B CHMP5 CIB1 CKAP4 CKB CLC CLDN18 CLDN6 CLEC3B CLIC1 CLIC2 CLIC3 CLIC4 CLIC5 CLIC6 CLINT1 CLSTN1 CLTA CLTC CLU CMPK1 CNDP2 CNN2 CNP CNPY2 CNPY3 CNTN6 COL11A1 COL1A1 COL1A2 COL3A1 COL4A1 COL4A2 COL5A1 COL6A1 COL6A3 COMMD9 COMP COMT COPA COPB1 COPB2 COPE COPG1 COPS3 COPS4 CORIN CORO1A CORO1B CORO1C CORO7 COTL1 COX5B COX6B1 COX7A2 CP CPA1 CPAMD8 CPD CPE CPM CPNE1 CPNE3 CPPED1 CPVL CR1 CRIP1 CRIP2 CRISP3 CRK CRMP1 CRNN CROCC CROCC2 CRTAC1 CRYZ CS CSE1L CSF1 CSF1R CSN1S1 CSN2 CSN3 CSRP1 CST3 CST6 CSTB CTBS CTCF CTNNA1 CTNNB1 CTRB1 CTSA CTSB CTSC CTSD CTSG CTSH CTSL CTSS CTSZ CTTN CUTA CXCL1 CXCL17 CXCL5 CXCL6 CXCL8 CYB5A CYBA CYBB CYBRD1 CYCS CYFIP1 CYFIP2 CYP4F2 CYP51A1 CYRIB DAG1 DBI DBNL DCD DCPS DCTN2 DDAH1 DDB1 DDOST DDR1 DDT DDX17 DDX39A DDX39B DDX3X DECR1 DEFA1 DEFA3 DEFA4 DEFB1 DENR DERA DES DHX15 DHX9 DKK3 DLD DLG4 DLST DMBT1 DNAH10 DNAH17 DNAH5 DNAJA1 DNAJA4 DNAJB11 DNAJB13 DNAJC13 DNAJC5 DNASE2 DNM2 DNPH1 DPP3 DPP4 DPP7 DPY30 DPYD DPYSL2 DPYSL3 DSC1 DSC2 DSG1 DSP DSTN DYNC1H1 DYNC1I2 DYNC2H1 DYNLL1 DYNLRB1 DYNLRB2 DYSF ECH1 ECHS1 ECI1 ECM1 EDF1 EEF1A1 EEF1B2 EEF1D EEF1G EEF2 EFEMP1 EFHD2 EFNA1 EHD1 EHD2 EHD3 EHD4 EIF2S2 EIF2S3 EIF3A EIF3B EIF3F EIF3G EIF3K EIF3L EIF4A1 EIF4A3 EIF4B EIF4G1 EIF4H EIF5A EIF6 ELANE ELMOD3 ELOC EMC4 EML2 ENO1 ENO2 ENO3 ENOPH1 ENPP2 ENSA EPCAM EPDR1 EPHB4 EPPK1 EPS8 EPS8L2 EPX ERAP1 ERH ERICH3 ERO1A ERP29 ERP44 ESAM ESD ESYT1 ETF1 ETFA EVI2B EWSR1 EZR F10 F11R F12 F13A1 F2 F3 FABP3 FABP4 FABP5 FAH FAIM FAM107B FAM3C FAM3D FASN FAT4 FBLN1 FBLN5 FBP1 FBP2 FCER1G FCGBP FCGR3A FCGR3B FCN1 FCRL5 FDPS FEN1 FERMT2 FERMT3 FGA FGB FGG FH FIS1 FKBP1A FKBP3 FKBP4 FLG2 FLNA FLNB FLNC FLOT1 FLOT2 FLRT3 FMNL1 FMOD FN1 FOLR1 FOLR3 FREM2 FSTL1 FSTL3 FTH1 FTL FUBP1 FUCA1 FUCA2 FUS FZD7 G6PD GAA GALM GALNT1 GALNT5 GANAB GAPDH GAS6 GBA1 GBP6 GC GCA GCHFR GCLC GCN1 GCNT2 GDI1 GDI2 GFAP GFPT1 GGCT GGH GGT5 GIMAP4 GKN1 GKN2 GLB1 GLIPR2 GLO1 GLOD4 GLRX GLRX3 GLUD1 GLUL GM2A GMFB GMFG GMNN GNA11 GNA14 GNAI1 GNAI2 GNAI3 GNAQ GNAS GNB1 GNB2 GNB4 GNG12 GNG2 GNG5 GNPAT GNPDA1 GNS GOLGA2 GOLM1 GOLPH3L GOT1 GOT2 GP2 GPC1 GPC3 GPC4 GPD2 GPI GPM6A GPNMB GPRC5A GPRC5C GPX1 GPX3 GPX4 GRB2 GRIA1 GRN GSDMD GSN GSR GSS GSTA1 GSTM1 GSTM3 GSTO1 GSTP1 GTF3C3 GYG1 H1-0 H1-10 H1-2 H1-3 H1-4 H1-5 H2AC1 H2AC11 H2AC12 H2AC14 H2AC18 H2AC20 H2AC21 H2AC25 H2AC4 H2AC6 H2AC7 H2AJ H2AX H2AZ1 H2AZ2 H2BC1 H2BC11 H2BC12 H2BC12L H2BC13 H2BC14 H2BC15 H2BC17 H2BC18 H2BC21 H2BC26 H2BC3 H2BC5 H2BC9 H3-3A H3C1 H3C15 H4C1 HACE1 HADHA HADHB HARS1 HBA1 HBB HBD HBE1 HBG1 HBG2 HBM HBZ HCK HCLS1 HDGF HEBP2 HEXA HEXB HK1 HK3 HLA-A HLA-B HLA-DRA HMBS HMCN1 HMGA1 HMGB1 HMGB2 HMGB3 HMGN1 HMOX1 HNRNPA1 HNRNPA2B1 HNRNPA3 HNRNPAB HNRNPC HNRNPD HNRNPF HNRNPH1 HNRNPH2 HNRNPH3 HNRNPK HNRNPL HNRNPM HNRNPR HNRNPU HNRNPUL2 HP HP1BP3 HPR HPRT1 HPX HRG HRNR HSBP1 HSD17B11 HSD17B12 HSP90AA1 HSP90AB1 HSP90B1 HSPA1A HSPA1B HSPA1L HSPA2 HSPA4 HSPA4L HSPA5 HSPA6 HSPA8 HSPA9 HSPB1 HSPD1 HSPE1 HSPG2 HSPH1 HTRA1 HYOU1 ICAM1 ICAM3 ICAM5 IDH1 IDH2 IFI16 IFI30 IFITM1 IFT122 IFT140 IFT172 IFT20 IFT22 IFT25 IFT27 IFT56 IFT57 IFT74 IFT81 IGF2 IGF2R IGFBP2 IGFBP4 IGFBP5 IGFBP7 IGLL5 IL1RAP IL1RN IL6ST ILF2 ILF3 IMPA1 IPO5 IPO7 IPO9 IQGAP1 IRAG2 ISOC1 IST1 ITFG1 ITGA2 ITGAM ITGAV ITGAX ITGB1 ITGB2 ITGB6 ITIH1 ITIH2 ITIH3 ITIH4 ITM2B IVL JCHAIN JUP KAT5 KCNQ5 KCTD11 KCTD12 KHDRBS1 KHSRP KIF5B KLK10 KLK11 KLK12 KLK13 KLKB1 KNG1 KPLCE KPNA4 KPNB1 KPRP KRT1 KRT10 KRT12 KRT13 KRT14 KRT15 KRT16 KRT17 KRT18 KRT19 KRT2 KRT20 KRT23 KRT24 KRT27 KRT28 KRT3 KRT35 KRT4 KRT5 KRT6A KRT6B KRT6C KRT7 KRT72 KRT73 KRT74 KRT75 KRT76 KRT77 KRT78 KRT79 KRT8 KRT81 KRT83 KRT84 KRT85 KRT86 KRT9 KTN1 KYNU LALBA LAMA5 LAMB2 LAMC1 LAMP1 LAMP2 LAMP3 LAMTOR3 LAMTOR5 LAP3 LASP1 LBP LBR LCN1 LCN2 LCP1 LDHA LDHAL6B LDHB LDLR LDLRAD1 LGALS1 LGALS3 LGALS3BP LGALS7 LGMN LILRA3 LIMD2 LMAN2 LMNA LMNB1 LMNB2 LMO7 LPO LRG1 LRP1 LRRFIP1 LRRN4 LSM3 LSP1 LSR LTA4H LTF LUM LXN LYN LYPD2 LYPLA1 LYST LYVE1 LYZ LZTFL1 MACROH2A1 MACROH2A2 MAGEC2 MAL2 MAN1A1 MAN2B1 MANBA MANF MAP4 MAPK1 MAPK3 MAPRE1 MARCKS MARCKSL1 MAT2A MATR3 MB MBOAT7 MCEMP1 MDH1 MDH2 MDK ME1 ME2 MECOM MET MFAP4 MFGE8 MGAM MGAT3 MGAT5 MGST1 MGST3 MIF MINPP1 MLEC MMP1 MMP7 MMP8 MMP9 MNDA MOB1B MORF4L1 MPO MRC1 MSLN MSMB MSN MT-CO2 MTAP MTPN MUC1 MUC16 MUC4 MUC5AC MUC5B MVP MXRA8 MYDGF MYH14 MYH9 MYL12B MYL6 MYO1B MYO1C MYO1D MYO1F MYO1G MYO5B MYO6 MYOF MYRF NACA NADK NAGA NAGK NAGLU NAMPT NANS NAP1L1 NAP1L4 NAPA NAPRT NAPSA NARS1 NCEH1 NCF1 NCF2 NCF4 NCSTN NDNF NEDD8 NEFH NEO1 NHERF1 NHERF2 NIBAN1 NIBAN2 NID2 NME1 NME2 NONO NPC2 NPEPPS NPM1 NQO2 NRAS NRP1 NRP2 NSFL1C NSRP1 NT5E NTS NUCB1 NUCB2 NUCKS1 NUCLEOLIN NUDC NUDT5 NUMA1 NUTF2 OGDH OGN OLA1 OLFM4 OLFML2B OLFML3 ORM1 ORM2 OSCP1 OSTF1 OTUB1 P4HB PA2G4 PABPC1 PABPN1 PACRG PACSIN2 PADI2 PADI3 PADI4 PAFAH1B1 PAFAH1B2 PAICS PAK2 PAM PARK7 PARVG PCBD1 PCBP1 PCBP2 PCBP3 PCDH19 PCOLCE PCYOX1 PDAP1 PDCD10 PDCD6 PDCD6IP PDIA3 PDIA4 PDIA6 PDLIM1 PDXK PEA15 PEBP1 PEBP4 PEPD PEX19 PFDN2 PFDN4 PFDN5 PFKL PFKP PFN1 PFN2 PGAM1 PGC PGD PGK1 PGLS PGLYRP1 PGLYRP2 PGM1 PGM2 PGRMC1 PHB1 PHB2 PHGDH PHPT1 PI16 PI3 PI4K2A PICALM PIGR PIP PJVK PKD1L2 PKM PLA2G1B PLAUR PLBD1 PLD3 PLEC PLEK PLEKHF2 PLG PLIN2 PLIN3 PLP2 PLS1 PLS3 PLTP PLXDC2 PLXND1 PNP PODXL POLR2H PON1 PON2 POSTN POTEE POTEF POTEI POTEJ PPA1 PPA2 PPBP PPIA PPIB PPIC PPL PPP1CA PPP1CB PPP1CC PPP1R7 PPP2CA PPP2R1A PPP2R2A PPP3CB PPP3R1 PPP4R4 PRAM1 PRAME PRCP PRDX1 PRDX2 PRDX3 PRDX4 PRDX5 PRDX6 PREP PRG2 PRKACA PRKAR1A PRKAR2A PRKCD PRKCSH PRKDC PRMT1 PRMT5 PRNP PROM1 PROS1 PRPF19 PRPF40A PRPH PRRC1 PRSS1 PRSS2 PRSS8 PRTN3 PSAP PSCA PSMA1 PSMA2 PSMA3 PSMA4 PSMA5 PSMA6 PSMA7 PSMB1 PSMB2 PSMB3 PSMB4 PSMB5 PSMB6 PSMB7 PSMB8 PSMC1 PSMC2 PSMC3 PSMC4 PSMC5 PSMC6 PSMD11 PSMD12 PSMD13 PSMD14 PSMD2 PSMD5 PSMD6 PSME1 PSME2 PSMF1 PTBP1 PTGDS PTGES3 PTGR1 PTK7 PTMA PTMS PTPA PTPN6 PTPRC PTPRG PTPRJ PTX3 PUDP PVR PXDN PXN PYCARD PYGB PYGL PZP QDPR QPCT QSOX1 RAB10 RAB11A RAB11B RAB14 RAB18 RAB1A RAB1B RAB21 RAB27A RAB27B RAB2A RAB3D RAB5A RAB5C RAB6A RAB7A RAB8A RAC1 RAC2 RAC3 RACK1 RAD23B RAD54B RALA RAN RANBP1 RAP1A RAP1B RAP2B RARRES1 RBBP4 RBKS RBMX RBMXL2 RBP4 RCN1 RDX RETN RFX4 RHOA RHOB RHOC RHOG RNASE1 RNASE2 RNASE4 RNASET2 RNH1 RNPEP RPL10A RPL11 RPL12 RPL13A RPL14 RPL15 RPL17 RPL18 RPL18A RPL22 RPL23 RPL23A RPL27A RPL28 RPL29 RPL30 RPL35A RPL4 RPL6 RPL7 RPL7A RPL9 RPLP0 RPLP1 RPLP2 RPN1 RPN2 RPS11 RPS12 RPS13 RPS14 RPS15A RPS16 RPS18 RPS2 RPS20 RPS24 RPS26 RPS28 RPS3 RPS4X RPS5 RPS6 RPS7 RPS8 RPS9 RPSA RRAS RRBP1 RRP9 RSPH1 RSPH3 RSPH4A RSPH9 RTN3 RTN4 RUVBL1 RUVBL2 RYR2 S100A10 S100A11 S100A12 S100A14 S100A16 S100A2 S100A4 S100A6 S100A8 S100A9 S100P SAA1 SAA2 SAE1 SAFB SAMHD1 SAR1A SCARB2 SCGB1A1 SCGB3A1 SCGB3A2 SCPEP1 SCRN1 SDC1 SDC4 SDCBP SDF4 SEC13 SEC23A SEC31A SELENBP1 SERBP1 SERPINA1 SERPINA3 SERPINA4 SERPINA6 SERPINA7 SERPINB1 SERPINB10 SERPINB3 SERPINB5 SERPINB6 SERPINC1 SERPIND1 SERPINF1 SERPINF2 SERPING1 SERPINH1 SERPINI1 SET SETSIP SFN SFPQ SFTPA2 SFTPB SFTPC SFTPD SH3BGRL SH3BGRL3 SHKBP1 SHMT1 SIAE SIGLEC14 SIGLEC5 SIGLEC9 SIRPB1 SKAP2 SKP1 SLC15A2 SLC1A1 SLC25A11 SLC25A3 SLC25A5 SLC2A1 SLC2A3 SLC34A2 SLC3A2 SLC44A2 SLC44A4 SLC4A1 SLC5A8 SLC6A14 SLPI SMIM22 SMIM5 SMPDL3B SMS SNAP23 SNCA SNRPB SNRPD1 SNRPD2 SNRPD3 SNRPE SNRPG SNX2 SOD1 SOD2 SOD3 SORT1 SPA17 SPARC SPARCL1 SPEN SPINK1 SPINT1 SPON1 SPP1 SPRR1A SPRR1B SPRR2A SPRR2B SPRR2D SPRR3 SPTA1 SPTAN1 SPTB SPTBN1 SPTBN2 SPTBN4 SQOR SRGN SRI SRP14 SRP9 SRR SRSF2 SRSF3 SRSF7 SSB SSR1 SSR4 ST13 ST6GAL1 ST6GALNAC1 STAM STAT3 STEAP4 STIP1 STK10 STK25 STK26 STK4 STMN1 STOM STX3 STX7 STXBP2 SUB1 SULT1A1 SUMO2 SUMO3 SUN2 SUN3 SURF4 SUSD2 SYCP3 SYNCRIP SYPL1 SZT2 TACSTD2 TAGLN TAGLN2 TALDO1 TAOK1 TARS1 TBCA TBXAS1 TCIRG1 TCN1 TCP1 TDRD5 TF TFF1 TFF2 TFF3 TFRC TGFBI TGFBR2 TGM2 TGOLN2 THBS1 THBS4 TIMP1 TIMP2 TJP1 TKFC TKT TLN1 TLN2 TLR2 TM9SF2 TMBIM1 TMC4 TMC5 TMED2 TMED9 TMEM109 TMEM190 TMEM198 TMOD3 TMPO TMSB10 TMSB4X TNC TNFAIP8 TOLLIP TOM1 TOP1 TPD52 TPD52L2 TPI1 TPM1 TPM3 TPM4 TPP1 TPP2 TPPP3 TPT1 TRIM28 TSN TSNAX TSPAN1 TSPAN13 TSPAN14 TSPAN6 TSTD1 TTR TTYH3 TUBA1A TUBA1B TUBA1C TUBA3C TUBA3E TUBA4A TUBA4B TUBA8 TUBAL3 TUBB TUBB1 TUBB2A TUBB2B TUBB3 TUBB4A TUBB4B TUBB6 TUFM TWF2 TWSG1 TXN TXNDC17 TXNDC5 TXNL1 TXNRD1 TYMP U2AF1 U2AF2 UBA1 UBA6 UBB UBE2D3 UBE2K UBE2L3 UBE2N UBE2V1 UBE2V2 UBXN1 UCHL3 UFC1 UFM1 UGDH UGGT1 UGP2 ULBP3 UPK1B UPK3BL1 UQCRC2 UQCRFS1 UQCRH USO1 USP14 USP5 UTS2 VASN VASP VAT1 VAV1 VBP1 VCAN VCL VCP VDAC1 VDAC2 VIM VMO1 VNN1 VNN2 VPS11 VPS26A VPS29 VPS35 VPS37B VPS4B VSIG4 VTA1 VTI1B VTN WARS1 WDR1 WFDC2 WIF1 XDH XPNPEP1 XPO1 XRCC5 XRCC6 YARS1 YBX1 YIPF3 YKT6 YWHAB YWHAE YWHAG YWHAH YWHAQ YWHAZ ZFR ZG16B ZMYND10 ZNF394 ZNF594 ZNF600 ZYX

Column: pone.0243168.s008.xlsx-Sheet1-Unnamed_1
Caption: No PM infants. A full list of protein abundance by outcome is shown in **S7 Table**  TA protein abundance for PM vs No PM infants, sorted by fold difference.(XLSX)  Click here for additional data file
Genes (468): A1BG A2M ACTA1 ACTA2 ACTB ACTBL2 ACTC1 ACTG1 ACTG2 ACTN1 ACTN2 ACTN3 ACTN4 ACTR2 ACTR3 ADGRG6 AFM AFP AGER AGT AHNAK AHSG ALB ALCAM ALDH1A1 ALDH3B1 ALDOA ALDOC ALPL AMBP AMY1A ANP32A ANXA1 ANXA11 ANXA2 ANXA3 ANXA4 ANXA5 ANXA6 APOA1 APOA2 APOA4 APOB APOE APOH ARF3 ARF4 ARHGDIA ARHGDIB ARPC1B ARPC2 ARPC5 ASAH1 ATP5F1B ATRN AZGP1 B2M B4GALT1 BASP1 BCAM BPIFA1 BPIFB1 BPIFB2 C16orf89 C1R C1S C2 C3 C4A C4B C5 C6 C7 CA1 CALM1 CALR CAMP CAP1 CAPG CAPN1 CAPS CAPZA1 CAPZB CAT CCT8 CD14 CD163 CD36 CD44 CD55 CD59 CD9 CDC42 CDH1 CEL CFB CFH CFHR1 CFI CFL1 CHI3L1 CHIT1 CIB1 CKB CLEC3B CLIC1 CLIC6 CLTC CLU CNDP2 COL1A1 COL6A1 COL6A3 CORO1A COTL1 CP CPM CSN1S1 CSN2 CST3 CST6 CSTB CTSB CTSC CTSD CTSG CTSH CTSZ DAG1 DBI DEFA1 DMBT1 DPYSL2 EEF1A1 EEF2 EFEMP1 ELANE ENO1 ENO2 ENO3 EPS8L2 EZR F11R F2 FABP5 FBLN1 FBP1 FCGBP FGA FGB FGG FLNA FLNB FN1 FOLR1 FREM2 FSTL1 G6PD GAPDH GC GCA GDI1 GDI2 GFAP GMFG GNAI2 GNB1 GNB2 GOLM1 GPC4 GPI GPRC5A GSN GSTO1 GSTP1 H1-2 H1-3 H1-4 H1-5 H2AC11 H2AC20 H2AC25 H2AC4 H2AC6 H2AZ1 H2AZ2 H2BC11 H2BC12 H2BC12L H2BC13 H2BC14 H2BC15 H2BC17 H2BC18 H2BC21 H2BC26 H2BC3 H2BC5 H2BC9 H4C1 HBA1 HBB HBD HBE1 HBG1 HBG2 HBZ HEXB HMGB1 HMGB2 HNRNPA1 HNRNPA2B1 HNRNPC HNRNPD HNRNPK HP HPX HSP90AA1 HSP90AB1 HSP90B1 HSPA1A HSPA1B HSPA1L HSPA2 HSPA5 HSPA6 HSPA8 HSPB1 HSPD1 ICAM1 IDH1 IGFBP2 IGFBP7 IGLL5 IQGAP1 ITGAM ITGB2 ITIH1 ITIH2 ITIH4 KCTD12 KLK11 KNG1 KRT1 KRT10 KRT13 KRT14 KRT15 KRT16 KRT17 KRT18 KRT19 KRT2 KRT3 KRT4 KRT5 KRT6A KRT6B KRT6C KRT7 KRT75 KRT76 KRT77 KRT78 KRT79 KRT8 KRT9 LALBA LCN2 LCP1 LDHA LDHB LGALS1 LGALS3 LGALS3BP LMNA LMNB1 LRG1 LSP1 LTA4H LTF LUM LYZ MACROH2A1 MARCKS MDH1 MDH2 MMP9 MNDA MPO MRC1 MSLN MSN MUC1 MUC16 MUC4 MUC5AC MUC5B MYH14 MYH9 MYL12B MYL6 NAMPT NAPSA NHERF1 NME1 NME2 NPC2 NPM1 NRP2 NUCB1 NUCLEOLIN OLFM4 ORM1 ORM2 P4HB PARK7 PCBP1 PDCD6IP PDIA3 PDIA4 PDIA6 PEBP1 PEBP4 PFN1 PGAM1 PGC PGD PGK1 PIGR PIP PKM PLD3 PLEC PLG PLS1 PLS3 PLTP PNP POSTN POTEE POTEF POTEI POTEJ PPIA PPIB PRDX1 PRDX2 PRDX3 PRDX5 PRDX6 PRKCSH PROM1 PROS1 PRSS8 PRTN3 PSAP PSMA6 PSMA7 PTMA PYCARD PYGL QSOX1 RAB1B RAC1 RAC2 RAC3 RAP1B RBP4 RDX RETN RHOA RNASE1 RNH1 S100A10 S100A11 S100A12 S100A8 S100A9 S100P SCGB1A1 SCGB3A1 SCGB3A2 SDC1 SDCBP SELENBP1 SERPINA1 SERPINA3 SERPINA6 SERPINA7 SERPINB1 SERPINC1 SERPINF1 SERPING1 SET SFN SFTPA2 SFTPB SFTPD SH3BGRL SH3BGRL3 SLC34A2 SLC44A4 SLC4A1 SLPI SMIM22 SOD1 SOD3 SPARC SPARCL1 SPINT1 SPP1 SPTAN1 SPTBN1 STOM SUSD2 TAGLN2 TALDO1 TCN1 TF TFF3 TGFBI TIMP1 TKT TLN1 TMSB10 TMSB4X TNC TPI1 TPM1 TPM3 TPM4 TPPP3 TSPAN1 TTR TUBA1A TUBA1B TUBA1C TUBA3C TUBA3E TUBA4A TUBA4B TUBA8 TUBB TUBB2A TUBB2B TUBB3 TUBB4A TUBB4B TUBB6 TXN UBA1 UBB UGP2 VASP VCL VCP VIM VTN WDR1 WFDC2 YWHAB YWHAE YWHAG YWHAH YWHAQ YWHAZ ZG16B

Column: pone.0243168.s003.xlsx-Sheet1-Unnamed_1
Caption: human fetal lung [17]; overall, mRNA was detected for 83% of detected TA proteins (**S2 Table**)  Abundance of fetal lung mRNA for TA proteins, sorted by mean RNA cpm.Data by RNAseq for human fetal lung. ND, not detected, mean cpm <4.(XLSX)  Click here for additional data file
Genes (711): A1BG A2M ABRACL ACLY ACTA2 ACTB ACTBL2 ACTC1 ACTG1 ACTG2 ACTN1 ACTN2 ACTN4 ACTR2 ACTR3 ADGRG6 ADH5 ADSS2 AGER AGR2 AGR3 AGT AHCY AHNAK AIF1 AKR1A1 ALB ALCAM ALDH1A1 ALDH3B1 ALDOA ALDOC ALPL AMBP ANP32A ANP32B ANPEP ANXA1 ANXA11 ANXA2 ANXA3 ANXA4 ANXA5 ANXA6 AP1B1 APEX1 APLP2 APOB APOC1 APOD APOE APOH AQP1 ARF3 ARF4 ARG1 ARHGDIA ARHGDIB ARPC1B ARPC2 ARPC3 ARPC4 ARPC5 ASAH1 ATP1A1 ATP1B1 ATP5F1A ATP5F1B ATRN AXL AZGP1 AZU1 B2M B4GALT1 BAIAP2 BANF1 BASP1 BCAM BID BLVRB BPI BPIFA1 BPIFB1 BST1 BTD C16orf89 C1QB C1QBP C1QC C1R C1RL C1S C2 C3 C4A C4B C5 C6 C7 CA1 CA2 CAB39 CADM1 CALM1 CALR CAND1 CANX CAP1 CAPG CAPN1 CAPN2 CAPNS1 CAPS CAPZA1 CAPZA2 CAPZB CAST CAT CBX3 CCT2 CCT3 CCT4 CCT5 CCT6A CCT8 CD14 CD163 CD36 CD44 CD47 CD55 CD59 CD81 CD9 CDC37 CDC42 CDH1 CEL CFB CFD CFH CFHR1 CFI CFL1 CFP CHI3L1 CHIT1 CHMP4B CIB1 CKB CLEC3B CLIC1 CLIC4 CLIC5 CLIC6 CLTC CLU CMPK1 CNDP2 CNN2 COL1A1 COL4A2 COL5A1 COL6A1 COL6A3 COPB1 CORO1A CORO1C COTL1 CP CPM CPPED1 CRTAC1 CS CST3 CST6 CSTB CTSA CTSB CTSC CTSD CTSH CTSL CTSS CTSZ CUTA CYB5A CYBB CYRIB DAG1 DBI DBNL DDT DKK3 DMBT1 DPP3 DPP4 DPP7 DPYSL2 DSTN DYNC1H1 DYNLL1 ECH1 EEF1A1 EEF1B2 EEF1D EEF2 EFEMP1 EFHD2 EHD1 EHD4 EIF4A1 EIF5A ELANE ENO1 ENO2 ENO3 EPPK1 EPS8L2 EPX ESAM ESD EWSR1 EZR F11R F13A1 FABP5 FAM3C FAM3D FASN FBLN1 FBP1 FCGBP FDPS FERMT3 FGA FGG FKBP1A FLNA FLNB FLNC FN1 FOLR1 FREM2 FSTL1 FSTL3 FUCA1 G6PD GAA GALNT5 GANAB GAPDH GAS6 GC GCA GDI1 GDI2 GFAP GGCT GGH GGT5 GLB1 GLIPR2 GLO1 GLOD4 GLRX GM2A GMFB GMFG GNA11 GNAI2 GNAI3 GNAS GNB1 GNB2 GNG12 GNS GOLM1 GPC1 GPC4 GPI GPRC5A GPRC5C GRB2 GRN GSN GSR GSTO1 GSTP1 GTF3C3 GYG1 H1-2 H1-3 H1-4 H2AC11 H2AC18 H2AC20 H2AC25 H2AC6 H2AJ H2AX H2AZ1 H2AZ2 H2BC11 H2BC12 H2BC15 H2BC18 H2BC21 H2BC5 H2BC9 HBA1 HBB HBD HBE1 HBG1 HBG2 HBZ HDGF HEBP2 HEXA HEXB HK3 HLA-DRA HMGA1 HMGB1 HMGB2 HNRNPA1 HNRNPA2B1 HNRNPC HNRNPD HNRNPF HNRNPH1 HNRNPK HNRNPM HNRNPU HP HPRT1 HPX HSP90AA1 HSP90AB1 HSP90B1 HSPA1A HSPA1B HSPA1L HSPA2 HSPA4 HSPA5 HSPA6 HSPA8 HSPB1 HSPD1 HSPE1 HSPG2 HSPH1 ICAM1 ICAM5 IDH1 IGFBP2 IGFBP7 IL6ST ILF2 IQGAP1 ITGAM ITGB1 ITGB2 ITIH2 ITIH3 ITIH4 KCTD12 KLK10 KLK11 KPNB1 KRT1 KRT10 KRT13 KRT14 KRT15 KRT16 KRT17 KRT18 KRT19 KRT4 KRT5 KRT6A KRT7 KRT78 KRT8 LAMC1 LAMP2 LAP3 LASP1 LBP LCN2 LCP1 LDHA LDHB LDLR LGALS1 LGALS3 LGALS3BP LMNA LMNB1 LRG1 LRRFIP1 LSP1 LTA4H LTF LUM LYZ MACROH2A1 MARCKS MDH1 MDH2 MIF MMP7 MMP8 MMP9 MNDA MPO MRC1 MSLN MSN MTPN MUC1 MUC16 MUC4 MUC5B MVP MYH14 MYH9 MYL12B MYL6 MYO1B MYO1C MYOF NACA NAGK NAMPT NAP1L1 NAP1L4 NAPSA NCF2 NEFH NHERF1 NIBAN2 NID2 NME1 NPC2 NPEPPS NPM1 NQO2 NRP1 NRP2 NUCB1 NUCB2 NUCLEOLIN NUDC OGN OLFM4 ORM1 ORM2 OSTF1 P4HB PABPC1 PADI4 PARK7 PCBP1 PCBP2 PCBP3 PCOLCE PDCD6IP PDIA3 PDIA4 PDIA6 PDXK PEBP1 PEBP4 PEPD PFN1 PGAM1 PGC PGD PGK1 PGLS PGM1 PGM2 PIGR PIP PJVK PKM PLD3 PLEC PLIN3 PLP2 PLS1 PLS3 PLTP PNP POSTN PPA1 PPIA PPIB PPIC PPL PPP1CB PPP1R7 PPP2R1A PRDX1 PRDX2 PRDX3 PRDX5 PRDX6 PRKAR2A PRKCSH PROM1 PROS1 PRSS8 PSAP PSMA1 PSMA2 PSMA3 PSMA4 PSMA5 PSMA6 PSMA7 PSMB1 PSMB2 PSMB3 PSMB4 PSMD12 PSME1 PSME2 PTBP1 PTGDS PTMA PTPN6 PTPRC PYCARD PYGB PYGL QSOX1 RAB10 RAB11A RAB14 RAB1A RAB1B RAB5A RAB7A RAC1 RAC2 RAC3 RACK1 RAN RAP1A RAP1B RBP4 RDX RETN RHOA RHOB RHOG RNASE1 RNASET2 RNH1 RNPEP RPL11 RPL12 RPL13A RPLP0 RPLP2 RPS13 RPS3 RPS5 RPS7 RPS8 RPSA RRBP1 RUVBL1 RUVBL2 S100A10 S100A11 S100A4 S100A6 S100A8 S100A9 S100P SAA1 SAA2 SAMHD1 SCARB2 SCGB1A1 SCGB3A1 SCGB3A2 SDC1 SDCBP SDF4 SELENBP1 SERPINA1 SERPINA3 SERPINB1 SERPINC1 SERPIND1 SERPINF1 SERPINF2 SERPING1 SET SFN SFPQ SFTPA2 SFTPB SFTPD SH3BGRL SH3BGRL3 SKP1 SLC2A3 SLC34A2 SLC44A4 SLC4A1 SLPI SMIM22 SMPDL3B SOD1 SOD2 SOD3 SPARC SPARCL1 SPINT1 SPP1 SPTAN1 SPTBN1 SPTBN4 SRI ST13 STEAP4 STIP1 STMN1 STOM STXBP2 SUB1 SUSD2 SYNCRIP TAGLN2 TALDO1 TCN1 TCP1 TF TFF3 TFRC TGFBI THBS1 TIMP1 TKT TLN1 TMPO TMSB10 TMSB4X TNC TPD52L2 TPI1 TPM1 TPM3 TPM4 TPPP3 TPT1 TSN TSPAN1 TTR TUBA1A TUBA1B TUBA1C TUBA4A TUBA4B TUBA8 TUBB TUBB2A TUBB2B TUBB3 TUBB4A TUBB4B TUBB6 TXN TXNRD1 TYMP UBA1 UBB UBE2L3 UBE2N UGP2 USP5 VASP VAT1 VCAN VCL VCP VIM VNN2 VSIG4 WARS1 WDR1 WFDC2 XRCC5 XRCC6 YBX1 YWHAB YWHAE YWHAG YWHAH YWHAQ YWHAZ ZG16B ZYX

Column: pone.0243168.s006.xlsx-Sheet1-Unnamed_1
Caption: to proteins with detectable lung mRNA, there were 315 proteins reliably detected and quantitated (**S5 Table**)  Proteins detected in medium of human fetal lung explants, sorted by AI.Data for culture medium from explants of 3 specimens of human fetal lung.(XLSX)  Click here for additional data file
Genes (606): A2M ABI3BP ACTB ACTC1 ACTG1 ACTN1 ACTN2 ACTN3 ACTN4 ADAM29 ADAM9 ADD1 ADD3 ADH1B ADH1C AEBP1 AFP AGER AGR2 AGRN AGT AHNAK AHSG AK2 AKAP12 AKR1A1 ALB ALCAM ALDH1A1 ALDOA ALDOC ALYREF AMY1A ANP32A ANP32B ANXA1 ANXA2 ANXA3 ANXA4 ANXA5 ANXA6 AOC3 APEX1 APLP2 APOA1 APOC3 APOE APOH APP ARF3 ARHGDIA ATP1A1 ATP6AP1 B2M B4GALT1 BANF1 BASP1 BCAM BGN BKGD BMP3 C1QTNF5 C1R C1RL C1S C3 C4B C4BPA C5 C7 CA2 CA3 CALD1 CALM1 CALR CALU CAND1 CANX CAP1 CAPN1 CAPS CAPZA1 CAPZA2 CAPZB CAST CAT CAVIN1 CAVIN2 CBX3 CCL2 CCL20 CCL21 CD109 CD14 CD248 CD44 CD55 CD81 CD93 CDH1 CDH11 CDH26 CDH5 CES1 CFB CFH CFI CFL1 CHI3L1 CHI3L2 CLEC3B CLIC4 CLSTN1 CLTC CLU CNDP2 CNN3 COL14A1 COL18A1 COL1A1 COL1A2 COL3A1 COL4A1 COL4A2 COL4A5 COL5A1 COL5A2 COL6A1 COL6A2 COL6A3 CP CPE CPM CPXM2 CSF1 CSF3 CSPG4 CSRP1 CST3 CSTB CTNNA1 CTSB CTSC CTSD CTSH CTSL CUTA CXCL1 CXCL2 CXCL3 CXCL5 CXCL6 CXCL8 CYCS DAG1 DBI DBN1 DCN DDAH1 DDAH2 DDT DDX39B DEFB4A DES DIPK2B DKK3 DOT1L DPYSL2 DPYSL3 EEF1A1 EEF1B2 EEF1D EEF1G EEF2 EFEMP1 EFEMP2 EFNA1 EFNB2 EMILIN1 ENG ENO1 ENO2 ENPP2 EPB41L2 ERAP1 ERH ERP29 ERP44 ESAM ESM1 EWSR1 EZR F11R F2 FABP5 FAM3C FBLN1 FBLN5 FBN1 FBN2 FGB FKBP1A FLNA FLNB FLNC FLRT3 FN1 FREM2 FSTL1 FUBP1 FUS GALNT2 GAPDH GC GCC2 GDF15 GDI1 GDI2 GFAP GLO1 GLOD4 GNB1 GNB2 GOLM1 GOT2 GPI GRN GSN GSTO1 GSTP1 GYG1 H1-0 H1-1 H1-10 H1-4 H1-5 H2AC1 H2AC11 H2AC21 H2AX H2AZ1 H2AZ2 H2BC12 H3C1 H4C1 HBA1 HBB HBD HBG1 HBG2 HBZ HDGF HDGFL3 HEXB HFE HLA-A HLA-B HLA-C HLA-E HMGA1 HMGB1 HMGB2 HNRNPA1 HNRNPA2B1 HNRNPA3 HNRNPAB HNRNPC HNRNPD HNRNPDL HNRNPH1 HNRNPK HNRNPL HNRNPM HNRNPR HNRNPU HP HP1BP3 HSP90AA1 HSP90AB1 HSP90B1 HSPA1A HSPA1L HSPA2 HSPA5 HSPA6 HSPA8 HSPB1 HSPE1 HSPG2 HTRA1 ICAM1 ICAM2 IDH1 IGF2 IGFBP2 IGFBP3 IGFBP4 IGFBP5 IGFBP7 IGL IL1RAP IL6 ILF2 ILF3 IQGAP1 ITGB1 ITIH2 KCTD12 KHSRP KLK10 KRT10 KRT14 KRT16 KRT18 KRT19 KRT5 KRT6A KRT6B KRT7 KRT72 KRT75 KRT8 KRT84 LAMA2 LAMA3 LAMA4 LAMA5 LAMB1 LAMB2 LAMB3 LAMC1 LAMC2 LCN2 LCP1 LDHA LDHB LGALS1 LGALS3 LGALS3BP LIF LMNA LMNB1 LMNB2 LOX LOXL2 LRG1 LRP1 LTA4H LTBP1 LTBP2 LTBP4 LTF LUM LXN LYVE1 MACF1 MACROH2A1 MACROH2A2 MAN1A1 MANF MARCKS MATR3 MCAM MDH1 MDH2 MDK MFAP2 MFAP4 MIF MINPP1 MMP1 MMP2 MMP7 MMP9 MSLN MSN MUC1 MUC16 MYDGF MYH10 MYH11 MYH14 MYH9 MYL12A MYL12B MYL6 MYL6B MYL9 MYLK NAMPT NAPSA NDNF NES NID1 NID2 NLN NME1 NME2 NPC2 NPEPPS NPM1 NUCB1 NUCLEOLIN NUDT21 NUMA1 OGN OLFML3 ORM1 ORM2 P4HB PABPC1 PAM PARK7 PARP1 PARVA PCBP1 PCBP2 PCDH20 PCOLCE PCSK9 PDIA3 PDIA4 PDIA6 PEBP1 PFN1 PGAM1 PGC PGK1 PGLS PIGR PKM PLEC PLG PLOD1 PLS3 PLTP PLXNB2 POSTN PPBP PPIA PPIB PPIC PPP3CB PRDX1 PRDX2 PRDX3 PRDX5 PRDX6 PRKCSH PROCR PROS1 PRSS1 PRSS2 PSAP PSMA3 PSMA4 PSMA5 PSMA6 PSMA7 PSMB1 PSME1 PTBP1 PTGDS PTK7 PTMA PTMS PTPRG PTPRK PTX3 PXDN PZP QSOX1 QSOX2 RALY RAN RAP1B RBM8A RBMX RBP1 RBP4 RCN1 RDX RNASE1 RNASE4 RPL10A RPLP1 RPLP2 RPS28 RRBP1 RSU1 S100A10 S100A11 S100A13 S100A9 SCGB3A2 SDC1 SDC4 SDF4 SELENBP1 SEMA7A SEPTIN11 SEPTIN6 SEPTIN7 SERPINA1 SERPINA3 SERPINA7 SERPINB1 SERPINB6 SERPINB9 SERPINC1 SERPINF1 SERPINF2 SERPING1 SERPINH1 SET SFN SFTPA2 SFTPB SH3BGRL SH3BGRL3 SKP1 SLC34A2 SLPI SNRPB SNRPD2 SNRPD3 SNRPE SNRPF SOD1 SOD2 SOD3 SPARC SPARCL1 SPINT1 SPON1 SPP1 SPTAN1 SPTBN1 SPTBN4 SRP9 SRSF1 SRSF5 SRSF7 ST13 STC1 STMN1 SUB1 SUMO3 SYNCRIP TAGLN TAGLN2 TALDO1 TBCA TF TFPI TGFBI TGFBR3 TGM2 THBS1 THBS2 TIE1 TIMP1 TIMP2 TKT TLN1 TMOD3 TMPO TMSB10 TMSB4X TNC TNFAIP6 TNXB TPI1 TPM1 TPM2 TPM3 TPM4 TPPP3 TRIM28 TSN TUBA1B TUBB TXN TXNDC17 TXNDC5 U2AF2 UBB UBE2I UBE2L3 UBE2N VASN VCAM1 VCAN VCL VCP VIM VWF WARS1 WFDC2 XRCC6 YWHAB YWHAE YWHAG YWHAH YWHAQ YWHAZ
